Source: Rummagene, which extracts columns of genes from supplementary tables. Genes are given as human symbols even where the study used another organism, and not in the table's order.

Genes (23): ADRA1A, ADRB1, HTR1B, CHRM3, CCKAR, ADRA2A, CNR1, CNR2, OPRM1, OPRK1, CHRM2, HRH2, OPRD1, HTR1A, HTR2B, AVPR1A, CHRM1, ADORA2A, DRD1, HTR2A, EDNRA, ADRB2, HRH1
Column: sciadv.adv4033_sm.pdf-1-Assay_Target

Genes (18): OPRD1, DRD1, LCK, OPRK1, ADRB2, AR, HTR1B, HTR1A, CNR2, INSR, HTR3A, ROCK1, CNR1, HRH2, CHRM2, MT-CO1, KDR, OPRM1
Column: sciadv.adv4033_sm.pdf-2-ADRB1

Genes (20): HRH1, CHRM1, ADRB1, EDNRA, CHRM2, PDE3A, HTR2B, DRD1, ADRA2A, SLC6A3, ADRB2, CNR2, CNR1, CHRM3, AVPR1A, ADRA1A, CCKAR, SLC6A4, HTR2A, ADORA2A
Column: sciadv.adv4033_sm.pdf-6-MAOA

Genes (19): HRH2, OPRM1, HTR3A, CNR2, HTR1B, INSR, OPRK1, KDR, AR, DRD1, ROCK1, CNR1, CHRM2, ADRA2A, ADRB2, ADRB1, OPRD1, HTR1A, LCK
Column: sciadv.adv4033_sm.pdf-9-HRH2

Genes (6): MT-CO2, PDE3A, MT-CO1, SLC6A3, SLC6A4, MAOA
Column: sciadv.adv4033_sm.pdf-12-GR

Paper: PMC12136031
